Paper: PMC11800309
Source: Rummagene, which extracts columns of genes from supplementary tables. Genes are given as human symbols even where the study used another organism, and not in the table's order.

Column: main.nxml-Table_3-PubChem_compound_id
Genes (46): ACE, AGTR1, AHR, ALPG, AR, BDKRB1, CA2, CAMLG, CYP11B2, CYP17A1, DPP4, F10, FGF1, FGF19, FGF2, FGF4, FGFR1, FGFR2, FGFR4, FKBP1A, GPR35, HDAC2, HGF, HMGCR, IMPDH1, IMPDH2, ITGAL, KCNMA1, LTA4H, MMP2, MMP9, MS4A1, NR1I2, NR1I3, NR3C1, NR3C2, PF4, PGR, PPIA, PPIF, PPP3R2, REN, SELP, SHBG, SLC12A3, VKORC1
